Gene lists read by software from the paper's tables and supplementary files (Rummagene). Names were converted to human gene symbols, whatever the organism studied; row order is not kept.

Genes (57): ACSL5 ADA ADAMTS3 ARMC3 AUTS2 BEST4 C8G CAMK2D CAMKK2 CMTR1 CNP CPS1 DENND2D EDN1 EPSTI1 ERAP1 EXD3 FILIP1L GCH1 GFPT2 HERPUD1 HOXC4 HPS5 IL15RA IRF1 JAK2 KLHL10 LRRC32 MDM2 MOV10 NABP1 NLRC5 NT5C3B NUB1 OGFR PCGF5 PLCB1 PML PPM1J PXK RASGEF1B RHOC RNF144B RNF19B SERPINF2 SLC26A8 SLCO2A1 SOCS1 SOCS3 STOML1 TAP1 TAP2 TASOR2 TLR3 TOX3 TRIM25 USP18
Column: Table_9.xls-ISGs-cis-target_genes_of_D-vs-N_group
Caption: Click here for additional data file

Genes (100): ACKR4 ADAR ARL10 ASPG ATF3 B4GALNT4 BEST4 BMP2 C1R C1S CAMKK2 CASP7 CD274 CD7 CD83 CELSR1 CMPK2 CMTM6 CMTR1 CNP CPS1 CX3CL1 DENND2D DHX58 DTX3L EDN1 EDN2 EPB41L3 EPSTI1 ERAP1 EXD3 FLNB FNDC3A FOXS1 GCH1 GDPD4 HELZ2 IFIH1 IFITM1 IFITM5 IL15RA INHBA IQSEC3 IRF1 IRF7 IRF8 ITGB3 KAZN LRRC32 MCF2L2 MITD1 MOV10 NLRC5 NMI NUB1 OGFR PANX1 PARP9 PATL2 PML POPDC2 PTPRN2 PXK RBM43 RET RNF19B RSAD2 SAMHD1 SIK1 SLC25A29 SLC25A47 SLC2A6 SLC4A4 SMAD9 SNX10 SNX19 SNX3 SNX6 SOCS1 ST14 STAT1 STING1 STOML1 TAP1 TAP2 TAPBPL TASOR2 TIFA TLR3 TMEM140 TMEM158 TMEM45A TMPRSS2 TRANK1 TRIM25 TRIM35 USP18 VCAM1 ZBTB20 ZNFX1
Column: Table_9.xls-ISGs-trans-target_genes_of_D-vs-N_group
Caption: Click here for additional data file

Genes (39): ADAMTS3 AUTS2 BEST4 CAMK2D CAMKK2 CARD9 CD83 CISH CMTR1 EPSTI1 FAM110A FGL2 FILIP1L FNDC3A FOXL1 FOXS1 IL15RA IRF1 MOV10 NABP1 NBN NCKAP5 P2RX5 PCGF5 PPM1J PXK RASGEF1B RET RHOC RNF144B SLC26A8 SLC4A4 SOCS1 SOCS3 TAP1 TAP2 TASOR2 TOX3 TRIM66
Column: Table_9.xls-ISGs-Cis-target_genes_of_H-vs-N_group
Caption: Click here for additional data file

Genes (74): ADAR ASPG ATF3 B4GALNT4 C1S CASP7 CD274 CD7 CD83 CMPK2 CMTM6 CMTR1 CNP CPS1 CX3CL1 DENND2D DHRSX DHX58 DTX3L EDN1 EPB41L3 EPSTI1 ERAP1 FAM184B FLNB FNDC3A FOXS1 GCH1 GDPD4 HELZ2 IFIH1 IFITM3 IFITM5 IL15RA INHBA IQSEC3 IRF1 IRF8 KAZN MCF2L2 MITD1 MOV10 NLRC5 NMI NUB1 OGFR PANX1 PARP9 PATL2 PML PXK RBM43 RNF19B RSAD2 SAMHD1 SLC25A29 SLC2A6 SMAD9 SOCS1 STAT1 STING1 STOML1 TAP1 TAP2 TAPBPL TLR3 TMEM140 TMEM158 TMPRSS2 TRANK1 TRIM25 USP18 VCAM1 ZNFX1
Column: Table_9.xls-ISGs-trans-target_genes_of_H-vs-N_group
Caption: Click here for additional data file

Genes (1822): A1CF AAMP AAR2 AARS2 AATF ABCC3 ABCG2 ABHD11 ABHD14A ABHD8 ABLIM2 ACACA ACAD11 ACAP2 ACAP3 ACAT2 ACKR2 ACLY ACSL3 ACSL5 ACSS1 ACSS3 ACTN2 ACVR2B ADA ADAM22 ADAMTS12 ADAMTS2 ADAMTS3 ADD1 ADGRL2 ADORA1 ADORA2A ADPRM ADRA1D ADRA2B ADRM1 AFAP1 AFF1 AFF2 AFF4 AFG1L AFMID AFP AGFG1 AGPAT5 AHCYL2 AHNAK2 AHSG AJM1 AK2 AK3 AK8 AKAP7 AKR1D1 ALB ALKBH3 ALOX5AP AMBP AMOTL1 ANAPC1 ANAPC7 ANGEL1 ANGPTL7 ANKH ANKRD1 ANKRD13D ANKRD16 ANKRD17 ANKRD33B ANKRD40 ANKRD50 ANO3 ANO6 ANO8 ANTXR2 AOC2 AP1S3 AP2A2 AP5Z1 API5 APMAP APOD APOLD1 APOOL APTX AQP2 AQP5 ARC AREG ARFGEF1 ARFGEF3 ARHGDIB ARHGEF10L ARHGEF17 ARHGEF3 ARID1A ARID2 ARID3B ARID4B ARIH2 ARL13A ARL16 ARL4A ARL6IP1 ARL8B ARMC2 ARMC3 ARMH1 ARPC2 ARPC3 ARRDC4 ARSI ARSJ ART4 ASB13 ASCL2 ASDURF ASL ASNSD1 ASPM ASRGL1 ASTN2 ATAD5 ATE1 ATG16L1 ATG3 ATP10A ATP11A ATP11C ATP13A1 ATP2A2 ATP2B2 ATP2C2 ATP5F1B ATP6AP2 ATP6V1G1 ATP8B1 ATP9A ATP9B ATXN1 AURKA AUTS2 AZIN2 B3GALT1 B3GALT6 B3GNT2 B3GNT9 B4GALT1 BABAM1 BACH2 BAP1 BBOX1 BBS10 BBX BCL2L10 BCOR BCORL1 BDH2 BECN1 BEND2 BEST4 BHLHE40 BICD2 BICRAL BIN1 BIN2 BIRC6 BMP1 BMP2K BMP4 BNIP2 BOC BOD1L1 BORA BPGM BPHL BRCA1 BRD4 BRIP1 BRMS1L BRPF3 BTBD19 BTC BTG2 C1D C1QTNF12 C1QTNF6 C2CD3 C5 C8G CA10 CABIN1 CABLES1 CABLES2 CACNA1E CACNA1I CACNA1S CACNG2 CACNG3 CACUL1 CADM1 CALB2 CALCR CALCRL CALU CAMK1G CAMK2D CAMK2G CAMKK2 CAPN7 CAPZA1 CARTPT CASP3 CAST CASTOR2 CATIP CAVIN2 CBFA2T2 CBFB CBLN1 CBLN2 CBR4 CCDC13 CCDC167 CCDC180 CCDC183 CCDC33 CCDC34 CCDC57 CCDC60 CCDC62 CCDC66 CCDC71L CCDC80 CCDC85A CCDC86 CCDC88A CCDC88C CCDC93 CCKAR CCL20 CCN2 CCN5 CCNC CCNG2 CCNI CCNI2 CCR10 CCSER2 CCT6A CD180 CD2 CD200R1 CD2AP CD74 CD79B CD93 CDC20B CDC37L1 CDC40 CDC42BPB CDC42EP3 CDC5L CDCA4 CDCA7L CDK19 CDKAL1 CDKL2 CDKN1C CDPF1 CDX1 CDX4 CDYL2 CEBPA CEBPB CEBPG CEL CELA1 CENPE CENPQ CENPU CEP120 CEP170B CEP19 CEP20 CEP44 CEP85 CEP95 CEP97 CERS6 CETP CFAP100 CFAP299 CFAP46 CFL2 CGRRF1 CH25H CHAC1 CHCHD2 CHCHD5 CHD9 CHIC1 CHID1 CHKA CHM CHMP4C CHN2 CHPT1 CHST15 CILK1 CILP2 CIMIP4 CIPC CISD2 CLBA1 CLDN16 CLDN2 CLDN23 CLDN4 CLEC16A CLHC1 CLK3 CMSS1 CMTR1 CMTR2 CNGA2 CNGA3 CNIH1 CNKSR1 CNKSR2 CNKSR3 CNOT1 CNOT6 CNOT6L CNP CNR1 CNTD1 CNTNAP1 CNTRL COBLL1 COG3 COIL COL11A1 COL6A6 COL8A1 COL9A3 COMMD1 COMMD2 COPB1 COPG2 COPRS COPS8 COPS9 CPA6 CPM CPNE2 CPNE4 CPS1 CPTP CPXM2 CRCP CRIP1 CRIP2 CRIPT CRKL CRLF3 CRYBG2 CRYGN CSGALNACT1 CSNK1D CSNK1G3 CSRNP2 CSRNP3 CSRP3 CST7 CSTF1 CSTF2 CTDSP1 CTLA4 CTNNA2 CTTNBP2NL CTXN1 CWC15 CXCL8 CYCS CYLD CYTH4 DAB2IP DAP DAPK3 DAW1 DAZAP2 DCAF12 DCBLD2 DCP1A DCPS DCTN5 DDA1 DDIAS DDO DDX18 DDX47 DEK DELE1 DENND2D DENR DGKD DGKE DHDDS DIAPH2 DIDO1 DIRAS3 DIS3 DISP1 DLG1 DLG2 DLG5 DLGAP3 DLGAP4 DLGAP5 DLL4 DLX3 DLX4 DMP1 DNAAF10 DNAAF6 DNAH17 DNAI4 DNAJA1 DNAJB13 DNAJC13 DNAJC15 DNAJC18 DNAJC19 DNAJC7 DOCK3 DOK1 DOP1B DPP7 DRAM1 DRC5 DSEL DSN1 DUSP19 DUSP22 DUSP5 DUSP6 DUSP7 DVL1 DYNC2H1 DYNLRB2 DYNLT4 DYNLT5 E2F6 E2F8 EAF1 EAPP EBF3 ECSCR EDARADD EDC3 EDEM1 EDF1 EDN1 EEA1 EEF2 EGFL6 EHBP1 EHD4 EIF2A EIF2B3 EIF3A ELMOD3 ELN ELP1 EML4 EML6 EMSY ENDOD1 ENKD1 ENPP1 ENPP6 ENTREP1 EP300 EPAS1 EPB41L1 EPB41L2 EPB41L5 EPC1 EPHA10 EPM2A EPSTI1 ERAP1 ERBB3 ERBB4 ERC2 EREG ERICH6 ERICH6B ERN2 ERP27 ESM1 ESRRB ETAA1 ETNK2 EVX2 EXD1 EXD3 EXOC3L4 EXOC8 EXOG EXOSC10 EXTL3 EZH1 F5 FAABTP FADS1 FADS2 FAIM2 FAM117A FAM13A FAM13B FAM149A FAM171A2 FAM171B FAM180A FAM181B FAM193A FAM3C FAM78B FANCF FANCL FAS FASLG FATE1 FBH1 FBLN2 FBLN5 FBLN7 FBXL12 FBXO15 FBXO38 FBXO45 FBXO47 FBXO8 FBXW5 FCHO2 FCHSD2 FECH FER1L5 FGD5 FGF13 FGF5 FGFR2 FHL3 FIBIN FIGN FILIP1L FIP1L1 FITM2 FKBP10 FMOD FN1 FNDC1 FNDC5 FOXB1 FOXE1 FOXF2 FOXG1 FOXK1 FOXO3 FOXQ1 FRAS1 FSTL5 FUT8 FUT9 FXR1 G0S2 G6PC1 GAB1 GABRA3 GABRP GADD45A GADD45B GALNT1 GALNT6 GAS2 GATAD2A GBE1 GBF1 GBGT1 GCGR GCH1 GCNT1 GCNT3 GCNT7 GDAP1L1 GDF9 GDI2 GDNF GFI1B GFOD2 GFPT2 GGH GGT1 GGT5 GH1 GLI2 GLP1R GLRX3 GLS GLYATL3 GMFB GMIP GMNC GNAI2 GNB5 GNG12 GNG7 GNPTAB GOLT1A GOT2 GPAM GPAT2 GPATCH1 GPATCH11 GPATCH8 GPD2 GPM6A GPN3 GPR132 GPR26 GPR85 GPRC5D GPRIN3 GPX8 GRAP2 GREB1 GRK2 GRM4 GSC GSDME GSN GSPT1 GSR GTF2A2 GTF2F2 GTPBP3 GTPBP8 GUCA1B GUCA1C GUCD1 GUCY2F GUSB GVQW3 GZF1 HAAO HAP1 HAS2 HDAC11 HDAC7 HDAC8 HDDC2 HEATR1 HEATR5B HEMGN HEPACAM2 HERPUD1 HEY2 HGS HGSNAT HHATL HIBCH HIGD1A HIP1R HIPK2 HIVEP1 HMBOX1 HMCN1 HMGA1 HMGB1 HMGCS2 HMGN2 HNF4A HNRNPA0 HNRNPM HOXC4 HOXD10 HOXD11 HOXD12 HOXD13 HOXD3 HOXD4 HOXD8 HOXD9 HPCA HPGD HPGDS HPS5 HRAS HRH3 HSBP1 HSD11B1 HSD17B12 HSD17B2 HSDL2 HSP90AB1 HSPB8 HSPH1 HTD2 HTR4 HTR7 HTRA3 HYCC1 HYDIN IARS1 IBSP IDS IER5 IFT27 IFT81 IGF2 IGSF21 IKZF4 IL12B IL12RB2 IL15 IL15RA IL16 IL1R2 IL1RAP IL23R IL2RB IL33R IL4 IL4I1 IL6 IMPA1 INHBB INIP INO80 INPP5A INPP5B INPP5D INPP5F INS INSL5 INTS10 INTS11 INTS2 INTS9 IP6K3 IPCEF1 IRF1 IRF2 IRF2BP2 IRF2BPL IRF4 IRF5 IRF6 IRX3 IRX5 ISLR ISLR2 ITGA1 ITGA2B ITGA3 ITGA6 ITGA8 ITGAV ITGB1 ITGB6 ITPR3 IVNS1ABP JAK2 JMJD7 JPH2 JUP KANSL3 KAT7 KATNAL1 KCNE4 KCNG4 KCNIP1 KCNK5 KCNQ1 KCNRG KCNT2 KCTD17 KCTD4 KDM1A KDM1B KDM7A KIAA0319L KIAA0930 KIAA1549 KIAA1614 KIAA1958 KIF13A KIF26A KIF2C KIF3A KIF5B KIRREL3 KLF15 KLF5 KLF6 KLHDC7A KLHL10 KLHL11 KLHL13 KLHL22 KLHL3 KLHL34 KLHL40 KLHL42 KLHL8 KMT5B KPNA2 KPNA3 L3MBTL2 LAMA4 LAMA5 LAMB3 LAPTM4B LASP1 LBH LCLAT1 LEAP2 LEMD2 LETMD1 LGALS3 LGALS8 LGI3 LHX1 LIN28A LIPA LIPI LITAF LNX1 LPAR2 LRCH2 LRG1 LRP3 LRP5 LRRC27 LRRC32 LRRC37B LRRC41 LRRC75B LRRFIP1 LSM14B LUC7L3 LURAP1 LUZP1 LUZP2 LY75 LZTR1 M1AP MAB21L1 MACF1 MAD2L1 MAF MAGI2 MANBA MANEAL MANSC4 MAP1S MAP2K4 MAP4K4 MAPK13 MAPK14 MAPK1IP1L MAPK6 MAPK9 MAPKBP1 MARF1 MASP2 MAU2 MAVS MBIP MBOAT4 MBTPS2 MC3R MCF2 MCF2L MCHR2 MCMBP MCPH1 MDFIC2 MDGA1 MDM2 MEAK7 MED13 MED15 MED22 MED23 MEIS1 MEIS2 MERTK MEST METRNL METTL24 METTL6 MFF MFSD6 MGA MGP MICAL3 MIER1 MIMS2 MINDY3 MLN MLPH MMP16 MMUT MORC4 MOV10 MOXD1 MPHOSPH6 MPV17L MRGBP MRPL1 MRPL12 MRPL18 MRPL34 MRPL42 MRPL44 MRPL48 MRPS17 MRPS25 MRPS35 MSH5 MSTN MTA1 MTA3 MTDH MTF1 MTG2 MTIF2 MTMR12 MTMR4 MTMR9 MTOR MTR MTX2 MVB12A MXI1 MYBPC1 MYBPH MYC MYH11 MYL3 MYLK3 MYO1B MYO5A MYO5C MYOCD MYOG MYOT MZB1 MZT1 NAB1 NABP1 NADK2 NAF1 NAMPT NANOS1 NANP NAP1L1 NAPB NARS1 NAV1 NAV2 NBEA NCBP1 NCDN NCF4 NCKAP1 NDE1 NDRG4 NDST1 NDUFA13 NDUFAB1 NDUFAF8 NDUFS5 NECAB3 NECTIN1 NEDD4L NELL1 NEMP2 NET1 NETO1 NEU2 NFATC1 NFATC2 NFKB1 NFKBIE NFKBIZ NGEF NHLRC1 NHS NHSL3 NIPSNAP2 NISCH NIT2 NKD1 NKIRAS2 NKTR NKX3-2 NKX6-2 NLRC5 NMNAT3 NMRK2 NOAZFP NOL6 NOTCH2 NOVA1 NOX1 NPLOC4 NPR3 NPVF NQO2 NR1D2 NR2C2 NR2E1 NR2F2 NR4A2 NRARP NRF1 NRROS NSMCE2 NSMCE4A NSUN4 NT5C3B NT5E NTAN1 NTSR1 NUB1 NUDT3 NUDT4 NUDT9 NUFIP1 NUP107 NUP210 NUP35 NUP37 NUP50 NUP62CL NXNL1 NXNL2 NXPE3 NXPH2 NXPH3 OAF OBSCN OCRL ODAD4 OGFR OGFRL1 OLFM3 ONECUT2 OPRM1 OPTC ORC6 ORMDL1 OSBPL2 OSBPL3 OSBPL8 OSER1 OSGEPL1 OSTM1 OSTN OTOS OTUD1 OTUD7A OTULINL OVCH2 P2RX4 P2RX7 P2RY2 P2RY6 P3H4 P4HTM PAAF1 PACRG PACSIN1 PAIP2 PAK2 PALB2 PALLD PALM2AKAP2 PAM PANK1 PANK2 PAQR3 PARD3B PARD6A PARP3 PARPBP PAX2 PAX7 PBX4 PCBP4 PCDH10 PCDH12 PCDH18 PCDH19 PCGF5 PCLO PCSK1 PCSK5 PCYT2 PDE10A PDE6G PDGFC PDGFD PDHB PDK1 PDLIM4 PDLIM5 PDXDC1 PEDS1 PELI1 PEPD PERP PEX2 PEX26 PFN2 PGLS PGS1 PHF21B PHGDH PHKA1 PHKG1 PHLDA1 PHPT1 PIAS4 PIBF1 PIEZO2 PIGC PIGF PIGX PIGY PIM1 PIN4 PIP4K2A PIP5K1B PITPNA PIWIL2 PKD2 PKD2L2 PKDCC PKIA PKIG PLA2R1 PLAU PLCB1 PLCB4 PLD4 PLEKHA6 PLEKHB1 PLEKHG7 PLEKHH3 PLEKHM1 PLK1 PLK3 PLPP4 PLPP6 PLS3 PLVAP PLXDC2 PLXNA2 PML PMS1 PNKD PNLDC1 PNO1 PNP PNPLA4 POC1A POF1B POLR3A POLR3D POMGNT1 POU2F3 POU3F1 POU3F3 POU6F1 PPARA PPARGC1A PPDPFL PPFIA2 PPFIA4 PPM1J PPP1R12B PPP1R2 PPP1R3B PPP2CB PPP3CC PPP3R1 PPP4R3A PRAG1 PRCP PRDM13 PRDM5 PRDM8 PRDX6 PRELP PREP PREX2 PRIMPOL PRKAB2 PRKAR2A PRKCD PRKD1 PRKG1 PRKG2 PRL PRLHR PROB1 PRP4K PRPF19 PRPF8 PRPH2 PRR15 PRR29 PRRG3 PRUNE2 PSMA2 PSMA7 PSMB2 PSME3 PSME3IP1 PSMG4 PSPH PTBP3 PTCH2 PTCHD4 PTF1A PTGES3L PTGFRN PTHLH PTPN4 PTPRA PTPRC PTPRZ1 PURG PUSL1 PVALB PWWP2B PXDC1 PXK PYURF QKI QTGAL R3HDML RAB11FIP2 RAB11FIP4 RAB14 RAB17 RAB21 RAB28 RAB30 RAB3IL1 RAB4A RAB6A RABL6 RAC2 RACGAP1 RAD50 RAD54L RADIL RAI2 RALB RALGAPA1 RALGDS RAMP2 RANBP17 RANBP3L RAP1B RAPGEF5 RARB RASGEF1B RASL11B RASSF6 RBBP6 RBBP8 RBBP8NL RBL2 RBM11 RBM20 RBM24 RBM34 RBM41 RBM5 RBP1 RBPJ RBSN RCC2 RCHY1 RCL1 RDM1 REEP3 REG4 REN RETSAT RFK RFT1 RHEB RHOC RHOQ RHOU RHPN2 RIC3 RILP RIPK1 RIPPLY1 RLF RMDN2 RMI2 RMP64 RND2 RNF13 RNF144B RNF146 RNF150 RNF168 RNF19B RNF2 RNF220 RNF24 RNF8 RNFT1 RNH1 RNPC3 RNPEP ROBO1 ROCK2 ROPN1L RPA1 RPL23 RPL24 RPL27 RPL29 RPL7L1 RPP14 RPP30 RPS10 RPS14 RPS15A RPS21 RPS24 RPS26 RPS27A RPS6KA1 RPS6KA3 RPS6KB1 RPS8 RRAS2 RRN3 RSL1D1 RSPO3 RSPRY1 RTF2 RTN4 RTN4RL1 RUFY4 RUNDC1 SAA2 SAAL1 SAG SALL4 SAMD4A SAMTOR SASH3 SAYSD1 SBDS SCARF1 SCFD2 SCG2 SCIN SCN4A SCNN1D SCPEP1 SCRN1 SDF4 SDK1 SEC23IP SEC63 SELENOT SEMA3G SEMA6B SEMA7A SENP5 SEPTIN11 SEPTIN4 SEPTIN8 SERBP1 SERINC3 SERP1 SERPINF1 SERPINF2 SESN3 SETD4 SETD6 SF3A3 SFPQ SGCZ SGIP1 SGMS1 SH2D4A SH2D4B SH3BGRL3 SH3BP2 SH3BP5 SH3RF1 SH3TC1 SHCBP1 SHROOM1 SI SIRAL1 SIRT5 SLC11A1 SLC11A2 SLC13A4 SLC16A12 SLC16A2 SLC16A3 SLC1A1 SLC1A3 SLC22A16 SLC22A23 SLC22A4 SLC22A7 SLC23A1 SLC25A10 SLC25A20 SLC25A30 SLC26A8 SLC27A1 SLC29A1 SLC2A12 SLC35A5 SLC35B1 SLC35B2 SLC35D1 SLC35E3 SLC38A10 SLC38A11 SLC38A3 SLC38A7 SLC39A14 SLC40A1 SLC43A2 SLC44A2 SLC46A2 SLC48A1 SLC4A1AP SLC4A8 SLC5A12 SLC67A1 SLC6A14 SLC6A7 SLC71A2 SLC7A10 SLC9B2 SLCO2A1 SLCO4C1 SLITRK6 SMAGP SMARCA5 SMARCAD1 SMC3 SMG1 SMIM30 SMIM33 SMKR1 SMNDC1 SMO SMOX SMPD4 SMPX SMU1 SMURF2 SMYD4 SNAI2 SND1 SNRNP200 SNRNP48 SNRPD3 SNX13 SNX16 SNX20 SNX29 SNX3 SNX30 SNX6 SOCS1 SOCS2 SOCS3 SOCS4 SOD2 SOWAHA SOX13 SOX2 SOX4 SPACA9 SPAG9 SPARCL1 SPDEF SPHKAP SPIN1 SPINK4 SPOCK3 SPON1 SPOP SPOPL SPP1 SPPL2A SPRTN SPRY2 SPRYD7 SPTBN5 SPTSSA SRI SRM SRPK1 SRPRB SRPX2 SRRM4 SS18L1 SSTR3 SSTR4 ST3GAL4 ST3GAL6 ST7L STAB1 STARD5 STEAP4 STIM2 STK32C STK39 STMND1 STMP1 STOM STOML1 STOX2 STRA6 STRIP2 STRN STX6 SUCO SUDS3 SUMF2 SUOX SUPT7L SURF6 SUSD1 SUSD4 SUZ12 SV2C SVIP SWT1 SYCP3 SYNCRIP SYNGR2 SYT2 SYT9 SYTL4 TADA1 TAF13 TAF4 TAFA2 TAFA3 TAOK3 TAP1 TAP2 TARDBP TARS1 TAS1R3 TASOR TASOR2 TBC1D15 TBC1D19 TBC1D22B TBC1D23 TBCC TBL1XR1 TBPL1 TBX18 TBXT TC2N TCF21 TCF7L1 TCFL5 TCOF1 TCP1 TECRL TECTB TEDC1 TENM1 TF TFAP2C TFAP2E TFCP2 TFCP2L1 TFPI TGOLN2 TH THADA THAP12 THBD THRB THSD7A TIMM21 TIMM44 TIPE1 TIRAP TK1 TKT TLCD2 TLL1 TLR3 TLR5 TMBIM1 TMC3 TMC6 TMCC1 TMEFF2 TMEM106B TMEM109 TMEM121 TMEM14A TMEM151B TMEM17 TMEM171 TMEM174 TMEM185A TMEM207 TMEM209 TMEM220 TMEM238 TMEM247 TMEM268 TMEM35B TMEM40 TMEM47 TMEM53 TMOD1 TMPRSS6 TNC TNFAIP2 TNFAIP3 TNFRSF17 TNFRSF18 TNFRSF4 TNFSF11 TNFSF15 TNFSF4 TNFSF8 TNIP2 TNMD TNNC1 TNPO3 TNRC6A TNS1 TNXB TOB1 TOMM20 TOMM7 TOMM70 TOPORS TOX3 TPH1 TPH2 TPMT TPST1 TPT1 TRAF1 TRAF2 TRAF3IP3 TRERF1 TRH TRIB1 TRIM13 TRIM25 TRIM29 TRIO TRMT1L TRPM7 TRRAP TSC1 TSC22D2 TSPAN10 TSPAN32 TSPAN4 TSPAN6 TSSK6 TSTD2 TSTD3P TTBK1 TTC17 TTLL10 TTLL7 TTPA TTPAL TUB TUBA8 TUBD1 TUBG1 TUSC3 TYRO3 TYW1 TYW2 UBAP2 UBASH3B UBE2D3 UBE2F UBE2J2 UBE2N UBE2R2 UBE2T UBE3A UBIAD1 UBL5 UBL7 UBR2 UBXN11 UCN3 UGP2 UPB1 UROC1 USP18 USP25 USP45 USP46 USP7 USPL1 UTP11 UTP14A UTP6 UXS1 VASH1 VAT1 VCL VKORC1L1 VMP1 VPS25 VPS35 VPS50 VPS54 VRK2 VTI1A VWDE WASHC3 WBP11 WDFY1 WDHD1 WDR53 WDR70 WDR81 WDR86 WDR88 WFDC1 WFIKKN2 WHRN WIPF3 WLS WNK4 WNT2B WNT5A WNT7B WNT8A WRN WTAP WWTR1 XIRP2 XKR6 XKRX XPA XPNPEP2 XPR1 XYLB XYLT1 YARS1 YIPF4 YJEFN3 YPEL5 YRDC ZBTB11 ZBTB41 ZBTB47 ZC2HC1A ZC3H15 ZC3H6 ZDHHC22 ZDHHC6 ZDHHC9 ZEB1 ZEB2 ZFAND1 ZFC3H1 ZFHX4 ZFP36L2 ZFP64 ZFR ZIC4 ZMPSTE24 ZNF385C ZNF423 ZNF438 ZNF593 ZNF618 ZNF648 ZNF711 ZNF804A ZP1 ZPLD1 ZSWIM2 ZXDC
Column: Table_5.xls-D_vs_N_difflncRNA_co_location-Target_mRNA_genename
Caption: target genes upon DHAV-1 infection to investigate the virus-induced host innate immune response ( **Table S5**)  Click here for additional data file

Genes (1488): AARS2 AATF ABCA7 ABCG2 ABHD11 ABHD14A ABHD15 ABHD18 ABHD8 ABLIM2 ABRAXAS1 ACACA ACAT2 ACSL3 ACSS1 ACSS2 ACSS3 ACVR2A ACVR2B ADAMTS3 ADARB1 ADCY7 ADD1 ADGRG1 ADGRG3 ADGRG5 ADGRL2 ADNP ADO ADRA2B AFAP1 AFF2 AFMID AFP AGBL5 AGGF1 AGK AGPAT5 AGRP AK4 AK8 AK9 AKAP7 AKAP9 AKIP1 ALOX5AP AMER2 AMPD1 ANAPC13 ANAPC7 ANGEL1 ANGPT4 ANKFN1 ANKRD1 ANKRD13B ANKRD16 ANKRD17 ANKRD31 ANKRD33B ANO6 ANO8 ANP32A ANXA6 AP1S3 AP3S1 AP5Z1 APCDD1L APMAP APOLD1 APOOL AQP2 AQP5 AREG ARHGAP42 ARHGAP45 ARHGAP9 ARHGDIB ARHGEF26 ARID1A ARID2 ARID3A ARID4B ARIH2 ARL14EPL ARL16 ARL6IP1 ARMC10 ARMH1 ARPC3 ARRDC4 ARSI ARSJ ART4 ARVCF ASB13 ASB8 ASCL1 ASCL3 ASDURF ASNSD1 ASPA ASTN2 ASXL1 ATAD5 ATE1 ATG16L1 ATM ATOX1 ATP12A ATP2A2 ATP2B1 ATP5F1B ATP6AP2 ATP6V0D1 ATP8B1 ATXN1 AUTS2 AXDND1 B3GALT1 B3GNT9 B4GALNT3 BABAM1 BAG1 BAP1 BARX1 BBS9 BCAS4 BCL2L1 BCL2L10 BCL6 BCOR BDH2 BEST4 BICRAL BIN1 BIN2 BMAL1 BMP1 BMP2K BMP4 BMPER BMS1 BNIP2 BOD1L1 BPHL BPIFC BRCC3 BRD10 BRD3 BRD3OS BRF1 BRMS1L BRPF3 BTBD10 BTBD19 BTBD6 C1D C1QA C1QB C1QC C2CD2L C5 CA10 CAB39L CABLES1 CACHD1 CACNA1S CACUL1 CADM1 CALB1 CALB2 CALCRL CALML4 CAMK1G CAMK2D CAMKK2 CAP2 CAPZA1 CARD19 CARD9 CARMIL1 CARTPT CASTOR2 CAVIN2 CBFA2T2 CBFB CBLN4 CCDC102A CCDC127 CCDC146 CCDC167 CCDC169 CCDC170 CCDC180 CCDC183 CCDC30 CCDC62 CCDC69 CCDC81 CCDC85A CCDC88A CCDC92 CCDC93 CCND1 CCNG2 CCNI CCNI2 CCNY CCNYL1 CCSER2 CCT6A CCT8 CD109 CD164L2 CD180 CD74 CD79B CD83 CDADC1 CDC20B CDKAL1 CDKN1C CDKN2C CDPF1 CDX1 CDYL2 CEL CELA1 CELF5 CENPE CENPI CEP20 CEP295 CEP350 CEP44 CEP63 CEP85 CERT1 CFAP100 CFAP20 CFAP61 CFL2 CGRRF1 CH25H CHCHD2 CHCHD7 CHM CHMP5 CHN2 CHPT1 CILK1 CILP2 CISD2 CISH CLDN19 CLDN2 CLDN23 CLDN4 CLEC16A CLHC1 CLN6 CLTCL1 CMC4 CMSS1 CMTR1 CMTR2 CNEP1R1 CNGA2 CNGB1 CNIH1 CNKSR1 CNN2 CNOT1 CNOT6L CNOT8 CNTN2 CNTRL COBLL1 COG3 COL11A1 COL6A1 COL6A2 COL8A1 COMMD10 COMMD2 COPG2 COPRS COPS8 COPS9 COQ2 CORO2B COXFA4L2 CPED1 CPLX4 CPNE1 CPT2 CREB1 CRHBP CRISPLD1 CRLF3 CRNKL1 CRYBA1 CRYBG2 CSDE1 CSGALNACT2 CSNK2A2 CSRNP2 CSRNP3 CST7 CTCF CTNNA3 CTNS CTRL CTSD CTTNBP2NL CXCL8 CYCS CZIB DAB2IP DAP DAZAP2 DCBLD2 DCLK1 DCN DCTN4 DDA1 DDIAS DDIT3 DDX10 DDX18 DDX47 DDX6 DECR1 DEK DELE1 DENND11 DENND1B DENND2B DENR DGCR8 DGKD DHDDS DHRS3 DKC1 DLG2 DLG5 DLGAP3 DLX3 DLX4 DMRTA2 DNAAF10 DNAAF6 DNAH10 DNAH17 DNAJB2 DNAJC15 DNAJC18 DNAJC19 DOCK3 DOK1 DPAGT1 DPT DPYSL5 DRAM1 DRC5 DRC7 DROSHA DRP2 DSEL DTNB DTNBP1 DUSP10 DUSP15 DUSP6 DUSP8 DYDC1 DYNLRB2 DYNLT2 DYNLT4 E2F4 EAPP EBF1 EBF3 ECHDC2 ECSCR EDC4 EEA1 EED EGFL6 EGFR EGR2 EHHADH EIF2A EIF2B3 EIF4E ELMO3 ELMOD3 ELN EMC6 EML4 EML6 ENPEP ENTR1 EP300 EPB41L2 EPC2 EPHA10 EPHA8 EPHB2 EPSTI1 ERBB3 EREG ERICH6 ERICH6B ERMARD ERMP1 ERP27 ESM1 ESR1 ESRRB ETAA1 EXOC3L1 EXOG EXOSC3 EXPH5 EXTL3 F2RL1 F2RL2 F8 FAABTP FABP3 FAF1 FAIM2 FAM110A FAM120A FAM13A FAM13B FAM163A FAM171A2 FAM171B FAM180A FAM181B FAM185A FAM193A FAM20C FAM3C FAM78B FAM8A1 FANCL FAS FASLG FAT2 FATE1 FAXDC2 FBH1 FBLN2 FBXL13 FBXO38 FBXO47 FBXO7 FBXW7 FECH FEM1B FER1L5 FGD3 FGD5 FGF10 FGF19 FGF4 FGFR2 FGL2 FH FHIP1A FHL3 FIG4 FILIP1L FJX1 FNDC1 FNDC3A FNDC4 FOXB1 FOXC1 FOXC2 FOXF1 FOXK1 FOXL1 FOXS1 FREM2 FRMPD3 FSD2 FSTL3 FTCD FUNDC2 FUT8 FUT9 FXR1 FZD5 FZD8 G0S2 G3BP1 GAB1 GADD45B GALC GALNT4 GALNT6 GATAD2A GATB GBGT1 GC GCGR GCNA GCNT3 GCNT4 GDI2 GEMIN5 GFI1B GGH GH1 GIT1 GJD4 GLB1L GLI1 GLI2 GLP1R GLRA1 GLRA3 GLRX3 GM2A GMDS GMFB GMPR GNA11 GNAI2 GNAS GNB5 GNG7 GNPTAB GOT2 GPAT2 GPATCH11 GPATCH3 GPATCH8 GPN1 GPN3 GPR3 GPR6 GPR65 GPRC5D GPRIN3 GPSM1 GPX3 GPX8 GRIN3B GRM4 GRP GSAP GSC GSDME GSN GSS GTF2A2 GTF2F2 GTPBP3 GUCA1B GUCA1C GUSB GVQW3 HAAO HAND1 HAS2 HASPIN HCK HDAC11 HEATR3 HEATR5B HEBP2 HELQ HEMK1 HEMK2 HEPHL1 HGS HIBCH HIC2 HIP1R HIPK4 HIVEP3 HMBOX1 HMBS HMCN1 HMGA1 HMGB1 HMGCR HMGCS2 HMGN2 HNRNPA0 HNRNPD HOMER2 HPGD HPSE HRAS HS3ST3B1 HSD11B1 HSD11B1L HSD11B2 HSP90AB1 HSPA2 HSPA4L HSPH1 HTD2 HTR4 HTR7 HTRA3 HYDIN IBSP IDS IFITM10 IFT172 IFT81 IGFBP7 IKZF4 IL12B IL15RA IL16 IL1R2 IL33R IL4 ING3 INHA INHBC INIP INPP5A INPP5B INPP5D INPP5E INPP5F INTS9 INTU IQGAP2 IRF1 IRF2BP2 IRF6 IRX3 IRX4 ITGA1 ITGA11 ITGA2B ITGA3 ITGAE ITGAV ITGB1BP2 IVNS1ABP IYD JAK1 KANSL3 KASH5 KAT2B KATNAL1 KATNB1 KCNE4 KCNH5 KCNK5 KCNQ1 KCNRG KCTD4 KDF1 KDM1A KDM1B KDM4C KIAA0319L KIF13A KIF2C KIF3A KIF3B KIF5C KIFC3 KLF12 KLF15 KLF7 KLHL3 KPNA3 KRTCAP3 KY L3MBTL2 LAMA4 LAMB3 LAMC1 LARP1 LARP1B LASP1 LATS1 LCAT LDLRAD3 LDLRAP1 LEMD3 LETMD1 LGI3 LHX1 LHX9 LIN28A LIN28B LIPA LIPH LITAF LMAN1 LMLN LMO7 LNPK LPP LRP1 LRP11 LRP5 LRP8 LRRC17 LRRC37B LRRC38 LRRFIP1 LRRN2 LSP1 LTN1 LTO1 LUZP1 LVRN M1AP MAF MAGI2 MAGOH MANBA MANEAL MAP1S MAP3K13 MAP3K6 MAP4K4 MAPK13 MAPK14 MAPK6 MAPKAPK3 MAPRE3 MARF1 MAT1A MATCAP1 MAU2 MBD5 MBIP MBL2 MBNL1 MBOAT4 MBTD1 MCM3AP MCMBP MCPH1 MCUR1 MDGA1 MDM4 MED16 MED17 MED18 MED22 MED23 MEIS1 MEST METAP1 METTL21A MFSD8 MGP MICOS13 MISP MKX MLANA MLNR MLPH MMP15 MMP16 MORC4 MOS MOV10 MPP1 MPP7 MRC2 MRPL12 MRPL18 MRPL22 MRPL23 MRPL34 MRPS17 MRPS25 MSH5 MSRB3 MSTN MTA3 MTCL2 MTCP1 MTF1 MTHFSD MTIF2 MTMR12 MTMR4 MTMR9 MYBPC1 MYH11 MYH7B MYL3 MYLIP MYLK2 MYLK3 MYO18A MYO1B MYO5A MYO5C MYOT MZB1 NABP1 NANP NAPEPLD NARS1 NBN NCAM1 NCDN NCKAP5 NCLN NCOR2 NDE1 NDST1 NDUFA13 NDUFAF8 NDUFS6 NECAB3 NECTIN1 NEDD4L NEK7 NEU2 NFASC NFKB1 NFKBIE NFS1 NGEF NGF NHLRC1 NINJ1 NINJ2 NIPSNAP2 NIT2 NKX3-2 NMNAT3 NMUR2 NOA1 NOG NOTCH1 NOTCH2 NOVA1 NPEPL1 NPHS2 NPL NPLOC4 NPVF NQO2 NR0B2 NR2C2 NR2F2 NRAS NRBF2 NRBP1 NRCAM NRG3 NRIP3 NRN1L NRSN1 NSMCE2 NSMCE4A NUCB2 NUDC NUDT3 NUFIP1 NUFIP2 NUP210 NUP37 NUP43 NUP62CL NXPH2 NXPH4 OAF OBSL1 ODAD2 OGT OLA1 OLFM3 ONECUT2 ORC4 ORC6 ORMDL1 OSBPL3 OSGEPL1 OSGIN2 OSR1 OTOS OTUD1 OTUD7A OTULINL OVCH2 P2RX4 P2RX5 P2RX7 P2RY1 P4HTM PACSIN1 PAH PAIP2 PALM PALM2AKAP2 PAM PAMR1 PANK1 PAQR3 PARD3B PARD6B PARN PARP3 PARPBP PCBP3 PCBP4 PCDH12 PCDH18 PCDH19 PCF11 PCGF5 PCMT1 PCYT2 PDCD1LG2 PDE10A PDE6G PDE8A PDGFC PDHB PDLIM4 PDPN PDRG1 PELI1 PENK PFKM PFN2 PGR PGS1 PHC2 PHF10 PHF12 PHF2 PHF20 PHGDH PHKG1 PI15 PI4KA PIAS1 PIEZO2 PIGC PIGY PIK3C2A PIK3C2B PIK3C3 PIM1 PIPOX PITX2 PIWIL2 PKD2 PKD2L2 PKDCC PKIA PLAG1 PLAGL2 PLEKHF1 PLEKHG4 PLEKHG7 PLEKHM1 PLEKHM3 PLK3 PLK4 PLPP4 PLPP6 PLPPR3 PLVAP PLXNA2 PMPCA PMS1 PNLDC1 PNO1 PNP PNPLA8 POC1B PODN POF1B POFUT1 POFUT2 POGLUT3 POLK POLR2B POLR3A POLR3D POP4 POPDC1 POPDC3 POU2F3 POU3F1 POU3F3 POU4F2 POU6F1 PPARA PPCS PPFIA2 PPIH PPM1G PPM1J PPP1R14C PPP1R36 PPP1R3B PPP2R3B PPP3CC PPP3R1 PRAG1 PRCP PRDM11 PRDM2 PRDX6 PREP PRKAB2 PRKAR2A PRKCE PRKG2 PRL PRLHR PRMT7 PROB1 PRP4K PRR15 PRR29 PRRG3 PRXL2A PSKH1 PSMA2 PSMB2 PSMG4 PSPH PTBP1 PTCH2 PTCHD4 PTPDC1 PTPN1 PTPN5 PTPRC PTPRN PTPRZ1 PXDC1 PXK PXYLP1 PYURF R3HDM2 R3HDM4 RAB11FIP4 RAB14 RAB17 RAB21 RAB28 RAB30 RAB39B RAD50 RADIL RALGAPA1 RALGDS RANBP1 RAP1GDS1 RAP2B RASGEF1A RASGEF1B RASSF10 RASSF6 RAVER2 RAX RBBP8 RBFOX1 RBM12 RBM22 RBM24 RBM34 RBM39 RBM41 RBM5 RBP1 RBSN RC3H1 RDM1 REEP3 REG4 RERE RET RETSAT RHOC RHOG RIC1 RIPK1 RIPOR1 RIPOR2 RIPOR3 RIPPLY1 RLF RMI2 RNF13 RNF144B RNF182 RNF2 RNF220 RNF8 RNPC3 ROBO1 ROMO1 ROPN1L RPL23 RPL27A RPP14 RPP30 RPS10 RPS13 RPS14 RPS15A RPS20 RPS24 RPS26 RPS27A RPS6KA1 RPS8 RSPO4 RTCB RTKN2 RTN4 RTN4R RWDD2B S100A10 S100Z S1PR4 SAG SAMD11 SAMD4A SAYSD1 SBDS SCG2 SCN3B SCN4A SCP2 SCRN1 SCRT2 SCUBE2 SDF2L1 SDHA SDK1 SDR16C5 SEC11C SEC16A SEC23IP SEC24D SELENOT SEMA3G SENP1 SEPTIN11 SEPTIN4 SEPTIN8 SEPTIN9 SERINC2 SERP1 SERPINC1 SERPIND1 SETD6 SEZ6 SF3A3 SFMBT1 SFPQ SFT2D2 SGCZ SGO1 SH2D4B SH3BGRL3 SH3BP2 SH3TC1 SHCBP1 SHMT2 SHPK SHROOM3 SI SIKE1 SIRT5 SLA2 SLC10A7 SLC11A2 SLC13A4 SLC16A12 SLC1A2 SLC1A7 SLC22A23 SLC22A4 SLC22A7 SLC23A1 SLC25A10 SLC25A20 SLC25A30 SLC25A36 SLC26A8 SLC29A1 SLC2A1 SLC35B2 SLC38A10 SLC38A11 SLC38A3 SLC38A7 SLC39A14 SLC40A1 SLC46A2 SLC4A3 SLC4A4 SLC4A8 SLC67A1 SLC6A19 SLC6A7 SLC7A6 SLC7A6OS SLC9A1 SLC9A5 SLC9B2 SLCO4C1 SLITRK6 SMAGP SMARCA5 SMCO4 SMG1 SMIM3 SMIM33 SMTNL2 SNAP29 SNAPC4 SNN SNRNP200 SNRNP48 SNX13 SNX30 SNX6 SOAT1 SOCS1 SOCS3 SOD2 SOWAHB SOX2 SOX4 SP3 SPACA9 SPARC SPART SPATA13 SPATA22 SPDEF SPOCK3 SPOPL SPP1 SPPL2A SPRY1 SPRY2 SPRYD7 SPTSSA SPTY2D1 SRBD1 SRPK1 SST ST3GAL6 ST7L STAC3 STARD5 STK11IP STK16 STMND1 STMP1 STOM STRN STX16 STXBP6 SUB1 SUCO SUMF2 SUOX SURF6 SUSD3 SUZ12 SV2C SWT1 SYCP1 SYCP3 SYN3 SYNGR2 SYNPO2 SYT13 SYT8 SYTL1 TADA1 TAF1 TAF1D TAFA2 TAFA3 TANC2 TANGO2 TAOK1 TAP1 TAP2 TASOR2 TAX1BP3 TBC1D15 TBC1D22B TBC1D23 TBX18 TBX19 TBXT TCF7L1 TCF7L2 TCOF1 TCP1 TDRD5 TEAD1 TECRL TENM1 TENT4B TENT5B TERT TFAP2E TFCP2 TFCP2L1 TFPI TGOLN2 THBS2 TIMP3 TIPRL TK1 TLE5 TLK2 TLL1 TLN2 TM9SF4 TMC3 TMC6 TMCC1 TMEFF2 TMEM132E TMEM14A TMEM151B TMEM178B TMEM185A TMEM208 TMEM209 TMEM214 TMEM222 TMEM254 TMEM259 TMEM35A TMEM35B TMEM41A TMEM53 TMEM86A TMEM9B TNFSF11 TNFSF4 TNIP1 TNIP2 TNNI2 TNNT3 TNRC6C TNXB TOMM20 TOMM70 TOPORS TOX TOX3 TPH2 TPMT TPT1 TPX2 TRAF1 TRAF3IP3 TRH TRIB1 TRIM13 TRIM29 TRIM66 TRIO TRMT10A TRMT1L TRMT2A TRMT2B TRPM7 TRPV1 TRPV3 TRRAP TSC1 TSC22D1 TSC22D2 TSHB TSPAN10 TSPAN12 TSPAN14 TSPAN2 TSPAN5 TSSK6 TTBK1 TTC29 TTLL7 TTLL9 TTPA TUSC3 TXNDC11 TYW1 UBASH3B UBE2D3 UBE2L3 UBXN11 UEVLD UFM1 UGP2 UROC1 USB1 USP16 USP25 USP48 USPL1 UTP11 UTP18 UTP6 UXS1 VAPB VASH1 VAV2 VKORC1L1 VPS11 VPS13C VPS35 VPS54 VRK2 VSIG1 VSTM2B VSTM5 WASF1 WASF2 WASHC3 WBP11 WDFY1 WDR18 WDR27 WDR5 WDTC1 WEE2 WHAMM WIPF3 WNK1 WNK2 WNT2B WNT7A WNT7B WNT8A WTAP WWTR1 XIRP2 XKR6 XYLT1 YBEY YBX1 YDJC YJEFN3 YRDC YTHDC1 ZBTB1 ZBTB37 ZC2HC1A ZC3H7A ZCCHC17 ZDHHC8 ZFC3H1 ZFR ZMPSTE24 ZMYND12 ZNF319 ZNF362 ZNF423 ZNF512 ZNF521 ZNF593 ZNF711 ZNF830 ZSWIM2 ZXDC ZYG11B
Column: Table_5.xls-H_vs_N_difflncRNA_co_location-Target_mRNA_genename
Caption: target genes upon DHAV-1 infection to investigate the virus-induced host innate immune response ( **Table S5**)  Click here for additional data file

Paper: PMC9074814 (part 1 of 3)
